Paper: PMC6694663
Gene lists read by software from the paper's tables and supplementary files (Rummagene). Names were converted to human gene symbols, whatever the organism studied; row order is not kept.

Column: 13287_2019_1367_MOESM1_ESM.docx-3-Gene
Caption: = male, 26; F8799 = female, 28; F7405 = male, 23, as previously described [**1**]  Supplementary tables, methods, and figures (DOCX 1729 kb)
Genes (13): ALB CXCR4 CYP1A1 CYP1A2 CYP3A4 GSTA1 ITGAV ITGB1 LIN28A NANOG PAX2 TBXT TDO2
